Paper: PMC5541302
Source: Rummagene, which extracts columns of genes from supplementary tables. Genes are given as human symbols even where the study used another organism, and not in the table's order.

Column: DataSheet1.DOCX-0-Unnamed_0
Caption: the manufacturer's protocol. To remove genomic DNA contamination, isolated RNA samples were treated with **1**  Click here for additional data file
Genes (6): CCN2, FGF2, HPRT1, LOX, NPPA, SPP1
